Paper: PMC12772127
Source: Rummagene, which extracts columns of genes from supplementary tables. Genes are given as human symbols even where the study used another organism, and not in the table's order.

Column: pr5c00616.nxml-1-Gene_Symbol; pr5c00616_si_009.xlsx-Table_S3-Table_S3_Log2-transformed_LFQ_ER_chaperone_data_in_aHGG_pHGG_and_NNB; pr5c00616_si_009.xlsx-Table_S4-Table_S4_ER_chaperone_peptides_identified_at_the_surface_of_aHGG_pHGG_and_NNB_samples
Genes (7): HYOU1, CALR, HSPA5, CANX, SERPINH1, P4HB, HSP90B1

Column: pr5c00616.nxml-1-Protein_Symbol
Genes (5): HSPA5, CALR, SERPINH1, HSP90B1, CANX

Column: pr5c00616.nxml-2-Protein
Genes (6): P4HB, CANX, CALR, HSPA5, SERPINH1, HSP90B1
